Paper: PMC10024184
Source: Rummagene, which extracts columns of genes from supplementary tables. Genes are given as human symbols even where the study used another organism, and not in the table's order.

Column: mmc1.csv--Unnamed_3
Caption: Supplementary Table S1
Genes (112): ABCA1 ABCA7 ABI3 ACE ADAM10 ADAM17 ADAMTS1 ADAMTS4 AGRN ALPK2 ANK3 ANKH APH1B APOE APP BCKDK BIN1 BLNK CASS4 CD2AP CD33 CELF1 CLNK CLU CNN2 CNTNAP2 COX7C CR1 CSTF1 CTSB CTSH CYB561 DOC2A ECHDC3 EED EPDR1 EPHA1 FAM171A2 FERMT2 FOXF1 GPR141 GRN HAVCR2 HESX1 HLA-DQA1 HLA-DRB1 HS3ST5 ICA1 IDUA IL34 INPP5D IQCK JAZF1 KAT8 KLF16 LILRA5 LILRB2 MAF MAMSTR MEF2C MEIOSIN MINDY2 MME MS4A4A MS4A6A MYO15A NCK2 NECTIN2 NYAP1 OARD1 OPLAH PICALM PILRA PLCG2 PLEKHA1 PRDM7 PRKD3 PSMC3 PTK2B RASGEF1C RBCK1 RHOH SCIMP SEC61G SHARPIN SIGLEC11 SLC24A4 SLC2A4RG SNX1 SORL1 SORT1 SPDYE3 SPI1 SPPL2A TMEM106B TMEM121 TNIP1 TPCN1 TREM2 TREML2 TSPAN14 TSPOAP1 UMAD1 UNC5CL USP6NL WDR12 WDR81 WNT3 WWOX ZCWPW1 ZFP3 ZNF652
